Paper: PMC6739105 (part 7 of 20)
Gene lists read by software from the paper's tables and supplementary files (Rummagene). Names were converted to human gene symbols, whatever the organism studied; row order is not kept.

Column: aau4139_Table_S2.xlsx-CMCFinalOut-Unnamed_59
Caption: Table S2
Genes (1471): ABCD2, ABI1, ABRAXAS2, ACADSB, ACAN, ACSL1, ACSL3, ACTG1, ACTR3B, ACYP2, ADAMTS14, ADAMTS3, ADCY3, ADCY5, ADGRA3, ADGRG1, ADHFE1, ADORA1, AEBP2, AFF1, AGRN, AHCYL1, AHCYL2, AHNAK2, AIFM3, AIMP1, AK4, AKAP19, AKT1, ALDH1L1, ALDH4A1, ALDH7A1, ALDOA, ALKBH2, ALYREF, AMFR, AMIGO1, AMOTL1, ANK3, ANKFY1, ANKLE2, ANKRD28, ANKRD35, ANKRD37, ANKRD40, ANKRD46, ANKRD49, ANKRD55, ANKRD9, ANO6, ANXA6, AP1G2, AP1S2, AP3M1, AP3S1, AP5Z1, API5, APIP, APOOL, AQP4, ARF1, ARF6, ARHGAP1, ARHGAP19, ARHGAP39, ARHGEF12, ARHGEF25, ARHGEF3, ARID2, ARL10, ARL6IP1, ARL6IP6, ARL8B, ARMCX2, ARNT2, ARPC2, ARPC5L, ARSJ, ART3, ASCC1, ASPH, ASTN1, ATF6, ATF7IP, ATG13, ATG3, ATG4B, ATG7, ATL1, ATL3, ATM, ATP1A1, ATP2A2, ATP5F1C, ATP5MC1, ATP5MC2, ATP5ME, ATP5MF, ATP5MG, ATP5PD, ATP5PF, ATP5PO, ATP6AP2, ATP6V1A, ATP6V1B2, ATP6V1G2, ATXN1L, ATXN7L3B, AURKAIP1, AZI2, B3GALNT1, B3GALT2, B4GALT2, BABAM2, BACE1, BAG5, BAG6, BAP1, BBS5, BEND4, BEND5, BEX1, BEX3, BEX5, BICD2, BLOC1S2, BMERB1, BMI1, BMPR2, BNIP2, BOK, BOLA1, BPTF, BRD7, BRI3BP, BRINP3, BRK1, BROX, BRSK1, BSDC1, BTBD6, BTBD8, BUB3, C11orf87, C14orf119, C14orf132, C16orf89, C17orf107, C1QTNF4, C1S, C1orf52, C2CD2L, C2CD4C, C3orf38, C4orf54, C5orf24, C6orf136, C6orf89, C9orf78, CACNA1H, CACNA2D1, CACNB3, CADPS, CALN1, CAMK2N1, CAMTA1, CAND1, CAPN10, CAPRIN1, CAPS2, CAPZA2, CARHSP1, CARNMT1, CASK, CBX6, CCDC107, CCDC138, CCDC50, CCDC91, CCNL2, CCPG1, CCSAP, CCT3, CCT5, CCT7, CD163, CD2BP2, CD47, CD63, CDC123, CDC26, CDH18, CDH2, CDK19, CDK5, CDK5R1, CDKL2, CEBPD, CELF5, CEP120, CEP170, CEP290, CEP295, CEP97, CERKL, CES4A, CFAP36, CHD3, CHD9, CHIC1, CHP1, CHRM1, CHRNA7, CHRNB1, CHTF8, CIAO2A, CIAO2B, CIB1, CLASP2, CLDN12, CLDN5, CLGN, CLIC2, CLSTN3, CMSS1, CMTM4, CMYA5, CNDP1, CNIH2, CNST, CNTN2, COA5, COG3, COL11A2, COL14A1, COL18A1, COL24A1, COL26A1, COL4A5, COL5A2, COMMD7, COP1, COPB2, COPG2, COPRS, COPS5, COPS7B, COPS8, CORO1B, CORO6, COX8A, COXFA4, CPLX1, CPLX2, CPSF7, CRACDL, CREB5, CREBRF, CREBZF, CRELD1, CRIP2, CRYZL1, CSNK1D, CSNK1G2, CTNNA3, CTNND1, CTNND2, CTPS1, CTR9, CTSF, CUL5, CXXC5, CYBC1, CYC1, CYGB, CYP4X1, CYRIA, DACT3, DAPK1, DAZAP2, DCAF12, DCAF12L2, DCLK2, DCLK3, DCP2, DCTN1, DDAH1, DDB1, DDIT3, DDX19A, DEAF1, DENND5B, DGKZ, DHTKD1, DIPK1A, DIRAS3, DLAT, DLG2, DLGAP1, DLL1, DNAH2, DNAJB14, DNAJC24, DNER, DNM3, DOCK6, DOK6, DPH3, DPM3, DPY19L3, DPY30, DPYD, DRAP1, DRD1, DRG1, DVL3, DYNC1I1, DYNC1LI1, DYNC2H1, DYNLRB1, DZIP3, EAF1, ECI1, ECSCR, EDEM1, EDNRB, EEF2, EFCAB11, EGLN2, EID1, EIF1AD, EIF2B5, EIF2S2, EIF3H, EIF3K, EIF3M, EIF4A1, EIF4A2, EIF4EBP2, EIF4ENIF1, ELAPOR1, ELAVL3, ELFN2, ELK4, ELOC, ELOVL2, ELOVL7, ELP4, ELP6, EMC1, EMC8, EMCN, EML6, ENHO, ENTPD1, ENTPD3, ENTPD4, ENTPD6, EP400, EPM2AIP1, EPRS1, ERC2, ERCC6L2, ESD, ESRRA, ESRRG, ETFRF1, ETS2, ETV5, EVI5L, EWSR1, EXOG, EXTL1, EXTL2, FAABTP, FAF1, FAHD2A, FAM131A, FAM133A, FAM133B, FAM13A, FAM167A, FAM169A, FAM171A1, FAM171A2, FAM181B, FAM199X, FAM216A, FAM219B, FAM229B, FAM241B, FAM3C, FAM81A, FAM91A1, FASTKD1, FASTKD5, FAT3, FAXDC2, FBRS, FBXO34, FBXO38, FBXO44, FBXO45, FBXO8, FDX2, FEM1C, FGD6, FGF2, FHIP2A, FIBP, FIS1, FKBP10, FKBP2, FLYWCH2, FMN1, FMN2, FMNL2, FN3K, FNBP1L, FNDC9, FNIP1, FOXG1, FOXJ3, FOXK1, FRRS1L, FTH1, FTO, FXYD1, G3BP1, G3BP2, GABBR1, GABRB1, GADD45G, GALNT11, GALNT17, GALNT9, GANC, GAP43, GARNL3, GAS6, GATD1, GBA1, GET1, GFOD1, GFPT1, GIGYF2, GIMAP7, GKAP1, GLS2, GLUD1, GMPS, GNG12, GNG2, GNG3, GNL1, GOLGA7, GOLGB1, GOLM2, GPHN, GPR137C, GPR162, GPR19, GPRASP3, GPRIN1, GRB2, GRIN2A, GRIN2C, GRIN3A, GRK6, GRM7, GSTO1, GTF2A1, GTF2B, GTF2E2, GTPBP6, GUCD1, GULP1, GYG1, H2AC20, H2BC15, H2BC18, H2BC21, H2BC4, H3C4, H4C11, H4C3, HAPSTR1, HARBI1, HAUS6, HCN1, HDAC3, HDGF, HDGFL2, HDGFL3, HELZ, HERC4, HIGD2A, HINFP, HINT1, HK1, HMGB1, HMGB2, HMGN1, HMGN2, HMGN4, HMGN5, HNRNPA0, HNRNPA1, HNRNPAB, HNRNPH1, HNRNPK, HNRNPLL, HNRNPU, HNRNPUL2, HOMER1, HOPX, HR, HRAS, HSBP1, HSPA4L, HSPA9, HSPD1, HTR1F, HUS1, HYCC2, HYI, IARS1, ID1, IDH2, IFT140, IGF2R, IGSF8, IL17RC, IL17RD, ILK, ING5, INIP, INKA2, INPP5D, INTS1, INTS7, IP6K1, IPMK, IQSEC1, IRF2BP1, IRGQ, ISLR2, IST1, ITGA9, ITSN1, JAG2, JAKMIP2, JAM2, JMJD1C, KANK2, KAT6B, KBTBD2, KBTBD8, KCMF1, KCNB1, KCNC1, KCND2, KCNG3, KCNH3, KCNIP4, KCNJ4, KCNK3, KCNMA1, KCNN3, KCNS2, KCTD16, KCTD2, KCTD3, KCTD4, KDM3A, KDM6A, KHDC4, KIAA0319L, KIAA1671, KIF21A, KIF5B, KIFBP, KLHDC2, KLHL11, KLHL14, KLHL15, KLHL26, KLHL28, KLHL6, KLHL7, KLK6, KMT2D, KNDC1, KRCC1, LAMA2, LAMB3, LAMC1, LAMTOR1, LAMTOR4, LARP6, LASP1NB, LAYN, LCMT1, LCNL1, LCOR, LDB1, LEMD3, LENG8, LEO1, LGI3, LIG4, LIMK2, LINGO2, LMBR1L, LMTK2, LONRF3, LRBA, LRIG2, LRRC20, LRRC32, LRRC3B, LRRC49, LRRC55, LRRN3, LRRTM2, LRRTM3, LRRTM4, LSAMP, LSM1, LSM14A, LSM2, LY6H, LYNX1, LYRM7, MACO1, MACROD2, MAFB, MAGED1, MAGEF1, MAMDC4, MAML2, MAOA, MAP1A, MAP2K1, MAP3K2, MAP9, MAPK4, MAPT, MARCHF4, MARS1, MAT2A, MATCAP1, MATCAP2, MBD5, MBIP, MCRIP1, MCRIP2, MDH2, MDM4, MECP2, MED19, MED21, METTL5, MEX3B, MFF, MFHAS1, MGA, MGAT5, MGAT5B, MIB2, MICOS10, MICU3, MID1IP1, MIER1, MIER3, MIF, MIGA1, MINDY3, MITD1, MITF, MKKS, MLLT11, MLLT3, MLST8, MMADHC, MMP16, MNMIP1, MOAP1, MOG, MOSMO, MPPED1, MPV17L, MRAS, MRNIP, MRPL11, MRPL12, MRPL33, MRPL42, MRPL46, MRPL57, MRPL58, MRPS11, MRPS17, MRPS28, MRPS6, MRTFB, MSL1, MT1M, MT1X, MTA1, MTCL1, MVB12B, MYL6B, MYO10, MYO18A, MYO5A, MYORG, MYSM1, MYT1L, MZT1, NAA20, NAA30, NACA, NADSYN1, NAE1, NAP1L2, NAP1L3, NAPEPLD, NAPG, NARS1, NBEA, NBR1, NCK1, NCKIPSD, NCOR1, NCOR2, NCSTN, NDUFAF3, NDUFB6, NDUFC2, NDUFV2, NELL1, NELL2, NETO2, NEU1, NEU4, NEUROD1, NEUROD6, NF1, NF2, NFRKB, NFS1, NGDN, NHLRC2, NHP2, NHSL2, NICN1, NICOL1, NIF3L1, NIPA2, NLGN1, NLGN2, NLGN4X, NMB, NOC3L, NOL4L, NOL6, NOL7, NONO, NOS1AP, NOSIP, NPC2, NPEPPS, NPM1, NPM2, NPTXR, NR1D2, NR2C2, NR2F1, NRARP, NRAS, NREP, NRG3, NRXN1, NT5DC1, NTAN1, NUDT14, NUP54, NUP58, NWD1, NWD2, NXPH3, OGA, OGDHL, OLIG2, OPCML, OSBPL1A, OST4, OSTC, OTUB1, OTUD1, OTUD7A, OTULIN, OXR1, OXSR1, P4HTM, PABIR1, PACRGL, PACS2, PAFAH1B2, PAK2, PAM16, PARP1, PAXBP1, PCCA, PCDH1, PCDHGA10, PCED1A, PCNX3, PCP4L1, PCSK1, PCYOX1L, PCYT1A, PDCD4, PDCD6, PDCD6IP, PDE12, PDE1B, PDE2A, PDHB, PDIA2, PDIK1L, PDZD8, PEA15, PEG10, PER1, PEX14, PGAM1, PGAM5, PGRMC2, PHB1, PHC2, PHIP, PHYHIP, PHYHIPL, PI4KB, PIANP, PID1, PIGA, PIGK, PIP4P2, PIP5K1A, PIP5K1C, PJA2, PKIA, PLBD2, PLCB1, PLCB3, PLCG1, PLCL2, PLEC, PLEKHM3, PLEKHO2, PLPP5, PLSCR1, PLXNB2, PMP2, PNKD, PNMA1, PNMA3, POLR1C, POLR2A, POMP, POP7, POU3F3, POU6F1, PPA1, PPARA, PPARGC1B, PPFIA3, PPFIA4, PPIA, PPID, PPM1D, PPM1K, PPP1CB, PPP1CC, PPP1R11, PPP1R26, PPP3R1, PRCD, PRDX2, PRELP, PRKAR1B, PRKCB, PRKCE, PRKCI, PRKG1, PRKX, PRMT1, PRMT7, PRNP, PROM2, PRPF8, PRRC2A, PRRT2, PSAP, PSENEN, PSIP1, PSMB4, PSMC2, PSMD12, PSMD4, PSMD6, PSME3IP1, PTCH1, PTCHD4, PTDSS1, PTEN, PTER, PTGDR2, PTK2, PTMS, PTPN11, PTPRJ, PTPRN2, PTPRT, PUF60, PURG, PWP1, PWWP3B, PYROXD1, QARS1, QDPR, R3HCC1L, RAB12, RAB1B, RAB3C, RAB3GAP1, RAB40C, RAB4A, RAB6A, RABEP2, RABL3, RAC1, RACGAP1, RACK1, RAD21, RAD23A, RAD54L2, RALB, RALGAPB, RALY, RALYL, RAPH1, RARA, RASA2, RASGEF1A, RASGRP3, RAVER1, RBFOX3, RBM11, RBM12, RBM33, RBMX, RCC2, REEP2, RELL1, REPIN1, RER1, RESF1, RETREG1, RFK, RFX7, RGL1, RGL2, RGMA, RGS7BP, RIMOC1, RMI1, RMP64, RNASEH1, RND1, RNF111, RNF128, RNF139, RNF168, RNF169, RNF175, RNF187, RNF38, RNF41, RNPC3, RNPS1, ROBO3, RORB, RPE, RPF2, RPL10A, RPL14, RPL15, RPL23A, RPL26, RPL36A, RPL37A, RPL38, RPL41, RPN1, RPP25, RPP25L, RPP30, RPRM, RPS11, RPS14, RPS18, RPS21, RPS27, RPS9, RPTOR, RSPO2, RTL6, RTN1, RTTN, RXRA, RXRB, RYR2, S100A16, S100B, S1PR3, S1PR5, SACM1L, SAE1, SAMD14, SAMD8, SAMD9L, SAMTOR, SCAF4, SCAI, SCARA3, SCG2, SCN2B, SCN9A, SCOC, SCRN1, SDHD, SEC13, SEC24C, SECISBP2, SELENON, SELENOT, SEMA3E, SEMA4C, SEMA6D, SENP2, SEPTIN5, SERPINB8, SERPINI1, SERTM1, SESTD1, SETBP1, SETD2, SETD5, SETD7, SF1, SF3A3, SFT2D2, SGK1, SGSH, SGSM2, SH3GLB2, SH3PXD2B, SH3RF2, SHC4, SHISA7, SHROOM2, SIAH1, SIPA1L1, SIRPA, SKIC3, SKIDA1, SLA, SLBP, SLC16A2, SLC16A4, SLC1A4, SLC25A22, SLC25A25, SLC25A29, SLC25A32, SLC25A44, SLC25A51, SLC2A13, SLC35B2, SLC35B4, SLC35F1, SLC35F6, SLC39A10, SLC39A13, SLC3A2, SLC48A1, SLC4A10, SLC4A2, SLC50A1, SLC60A1, SLC60A2, SLC71A1, SLC8A1, SLC9B2, SLCO1C1, SLIT1, SLIT3, SLITRK5, SLX4, SMAD2, SMC5, SMIM10L2A, SMIM14, SMIM18, SMIM20, SMIM26, SNAI3, SND1, SNRNP48, SNRPE, SNTB2, SNX14, SNX17, SNX33, SOCS4, SON, SORCS3, SOWAHA, SOWAHB, SOWAHC, SP3, SPINT2, SPIRE1, SPOCK1, SPOCK3, SPPL3, SPRED2, SPRN, SPRY3, SPRYD3, SPTAN1, SPTSSA, SPTSSB, SRC, SREBF2, SREK1IP1, SRFBP1, SRGAP1, SRGAP2B, SRP9, SRPK2, SRRM2, SRRM3, SRSF12, SRSF2, SSR2, ST3GAL2, ST6GAL2, ST8SIA3, STARD4, STAT5B, STIP1, STK36, STK38L, STMN3, STOML2, STOX2, STRBP, STRN3, STT3B, STXBP5L, STYX, SUCLG1, SUGT1, SULF2, SUMO3, SUPT3H, SUZ12, SV2B, SYAP1, SYNJ1, SYNM, SYNPO, SYNPO2, SYT15, SYTL5, SZT2, TACC1, TADA3, TAF13, TAFA2, TAFA5, TANC2, TATDN2, TBC1D2B, TBC1D31, TBCEL, TBK1, TBL1XR1, TBR1, TCAIM, TCEA2, TCEAL1, TCEAL9, TCF12, TCF4, TCIM, TCTN1, TECPR2, TEF, TENM3, TENM4, TERF2IP, TET2, TET3, TGFBR3L, TGOLN2, THAP11, THAP12, THAP4, THAP5, THEMIS, THYN1, TIAM1, TIAM2, TIMM17A, TINCR, TIPARP, TIPE1, TLCD4, TLE3, TLK1, TM2D1, TM2D3, TMBIM6, TMED10, TMED4, TMEFF2, TMEM100, TMEM106C, TMEM108, TMEM126B, TMEM145, TMEM151B, TMEM164, TMEM170B, TMEM178B, TMEM182, TMEM185B, TMEM196, TMEM201, TMEM203, TMEM232, TMEM233, TMEM235, TMEM250, TMEM41A, TMEM47, TMEM60, TMEM81, TMEM8B, TMEM9B, TMF1, TMPPE, TMT1A, TMTC1, TMTC2, TNKS, TOGARAM1, TOMM20, TOMM40L, TOMM70, TOPORS, TP53INP1, TPGS2, TPP1, TPPP, TPRN, TRABD2A, TRAF6, TRAM1L1, TRAPPC10, TRAPPC2L, TRAPPC5, TRAPPC6B, TRIAP1, TRIM17, TRIM26, TRIM33, TRIM44, TRMT61A, TSC22D2, TSC22D3, TSC22D4, TSHZ1, TSHZ2, TSLIG1, TSLIG3B, TSPAN3, TSPAN5, TSPYL1, TSPYL2, TSSC4, TTC13, TTC21A, TTLL4, TUBB, TXNRD1, UACA, UBAP1, UBE2E3, UBE2H, UBE2L3, UBE2N, UBE2Z, UBE4A, UBL5, UBQLN1, UBQLN2, UBR3, UBTD2, UBXN1, UBXN10, UBXN7, UGGT1, UGP2, UNC13B, UNC5C, UPP1, UQCC4, UQCRFS1, UQCRH, URB2, URM1, UROD, USF3, USP12, USP16, USP38, USP47, USP49, USP7, UTP14A, UTP14C, UVRAG, VAMP1, VAMP2, VAT1L, VBP1, VCAM1, VCP, VCPIP1, VDAC1, VDAC2, VIRMA, VLDLR, VPS13A, VPS25, VPS26B, VPS52, VSNL1, VSTM2A, WDFY3, WDR43, WIPF2, WIPI2, WSCD1, WWC2, XKR7, XPO7, XPOT, YEATS2, YPEL2, YTHDF2, YWHAG, ZBED5, ZBED6, ZBTB18, ZBTB21, ZBTB34, ZBTB40, ZBTB43, ZBTB44, ZBTB7B, ZC3H12C, ZCCHC18, ZDHHC17, ZDHHC23, ZDHHC3, ZDHHC5, ZDHHC9, ZFC3H1, ZFP41, ZFP91, ZFYVE9, ZHX3, ZIK1, ZMAT2, ZMAT4, ZNF10, ZNF135, ZNF136, ZNF25, ZNF254, ZNF26, ZNF276, ZNF287, ZNF3, ZNF318, ZNF32, ZNF329, ZNF334, ZNF33A, ZNF354A, ZNF365, ZNF385A, ZNF385D, ZNF398, ZNF420, ZNF433, ZNF442, ZNF454, ZNF462, ZNF48, ZNF493, ZNF507, ZNF512B, ZNF518A, ZNF529, ZNF536, ZNF540, ZNF550, ZNF565, ZNF569, ZNF570, ZNF585A, ZNF596, ZNF597, ZNF609, ZNF624, ZNF627, ZNF641, ZNF654, ZNF664, ZNF675, ZNF688, ZNF692, ZNF697, ZNF700, ZNF711, ZNF717, ZNF747, ZNF766, ZNF770, ZNF772, ZNF774, ZNF791, ZNF793, ZNF823, ZNF829, ZNF84, ZNF844, ZNF845, ZNF875, ZNF91, ZWILCH, ZXDA

Column: aau4139_Table_S2.xlsx-CMCFinalOut-Unnamed_61
Caption: Table S2
Genes (1369): ABHD15, ABHD3, ABRAXAS2, ACAP3, ACBD4, ACTR2, ACTR3B, ACVR1B, ADAMTS10, ADARB1, ADCY1, ADCY9, ADGRA3, ADIPOR1, ADORA1, AFAP1L2, AFDN, AGFG1, AGPAT5, AGRN, AHCTF1, AHCYL1, AHCYL2, AHNAK2, AIDA, AIFM3, AJAP1, AK9, AKAP19, AKAP5, AKAP6, AKIP1, ALDOA, ALG8, AMFR, AMZ2, ANAPC7, ANGEL2, ANK3, ANKRD28, ANKRD33B, ANKRD34C, ANKRD40, ANO6, ANTXR1, AOPEP, AP1S2, AP2A1, AP2A2, AP3M1, AP4M1, APBB2, APCDD1, APEH, API5, APIP, APLN, APOO, APPL1, ARC, ARF6, ARFGAP3, ARFIP1, ARGLU1, ARHGAP1, ARHGEF12, ARID2, ARK2N, ARL4C, ARMC10, ARMH4, ARNT2, ARPC2, ARPC4, ASAP1, ASAP2, ASMTL, ASPDH, ASPH, ASPHD1, ASTN1, ASXL1, ATCAY, ATF4, ATG13, ATG3, ATG7, ATG9A, ATL1, ATMIN, ATOH8, ATOX1, ATP5F1A, ATP5F1C, ATP5MC3, ATP5MF, ATP5MG, ATP5MK, ATP5PF, ATP5PO, ATP6AP2, ATP6V0B, ATP6V1B2, ATP6V1G1, ATP6V1G2, ATR, ATXN7L3B, AURKAIP1, AZI2, B3GALT1, BACH1, BAG5, BAG6, BANP, BASP1, BBIP1, BBS7, BCL9L, BEND5, BEX5, BMI1, BMPR2, BOK, BPGM, BRAF, BRINP3, BRMS1, BROX, BRPF1, BRSK2, BSN, BTBD8, BTF3, BUD13, C11orf87, C18orf32, C1QL3, C1QTNF4, C1S, C1orf115, C2CD3, C2CD4D, C2orf69, C2orf80, C3orf70, C3orf80, C4orf50, C5orf24, C5orf34, C6orf120, C6orf47, C6orf89, CACNA1A, CACNA1E, CADM3, CALB2, CALHM1, CALM2, CALY, CAMK4, CAMKV, CAPN10, CAPN2, CAPZA2, CARMIL2, CARTPT, CAVIN1, CBX6, CCDC112, CCDC117, CCDC136, CCDC138, CCDC186, CCDC85B, CCDC85C, CCDC9B, CCM2, CCNL2, CCNT1, CCSAP, CCSER1, CCT8, CD2BP2, CD47, CDC123, CDC42SE2, CDH18, CDH2, CDH8, CDYL2, CEBPB, CEBPD, CEBPZOS, CEND1, CEP120, CEP250, CEP290, CEP43, CEP97, CERCAM, CFAP20DC, CFAP298, CFAP44, CFAP90, CFAP91, CFL1, CHCHD4, CHCHD7, CHD2, CHD7, CHIC1, CHM, CHMP7, CHP1, CHRNB1, CHRNB2, CHST11, CHST6, CHSY1, CIB1, CIBAR1, CIPC, CKAP5, CLDN5, CLSTN1, CLTB, CLTC, CLU, CMTM4, CMTR2, CNBP, CNGB3, CNOT10, CNOT11, CNOT7, CNOT8, CNP, CNTNAP5, COA3, COA7, COG2, COG5, COG7, COG8, COL4A5, COL5A2, COMMD10, COMMD7, COPRS, CPLX1, CPNE2, CPNE5, CPTP, CRACDL, CRIP2, CRK, CSAD, CSMD1, CSPG4, CSRNP1, CTDSP2, CTDSPL, CTDSPL2, CTNNB1, CTNNBIP1, CTNNBL1, CTR9, CTSB, CTSF, CTXN1, CTXN3, CUL4B, CUX1, CWC15, CWC27, CYB561A3, CYB561D1, CYB5R2, CYC1, CYCS, CYGB, CYRIA, DAPK1, DAXX, DCAF12, DCLK3, DCTN2, DCTN3, DCUN1D2, DCUN1D3, DCXR, DDAH2, DDI2, DDIT3, DDX56, DEDD2, DENND11, DENND4A, DENND5A, DENND5B, DGKQ, DHRS3, DIO2, DIP2C, DIPK1A, DIRAS2, DIRAS3, DLGAP2, DMAP1, DMD, DNAJB14, DNAJB2, DNAJC19, DNM3, DONSON, DPF3, DPY19L4, DPY30, DRAP1, DRG1, DUSP7, DYNC1I1, DYNLT2B, DZIP1, DZIP3, ECD, ECPAS, EEF2, EFCAB14, EFNA5, EHMT2, EI24, EIF1, EIF2A, EIF2B5, EIF2S2, EIF4A2, EIF4E1B, EIF4EBP2, EIF4ENIF1, ELFN2, ELK4, ELMO1, ELOVL6, ELP5, EML6, EMX1, ENDOV, ENOPH1, ENSA, ENTPD1, EPB41, EPHX1, EPM2AIP1, ERBB4, ERC2, ERLIN2, ESRRA, ESYT2, ESYT3, ETFRF1, EXOG, EXT2, EXTL2, F8, FADS3, FAF1, FAM120C, FAM131B, FAM133B, FAM169A, FAM216A, FAM217B, FAM91A1, FANCB, FARSB, FAT4, FBF1, FBLL1, FBXO25, FBXO32, FBXO41, FBXO45, FBXO8, FBXW5, FCHO2, FDX2, FER, FHL5, FIS1, FITM2, FKBP10, FKBP2, FLRT2, FMN1, FMN2, FMNL1, FMNL3, FN3K, FNDC5, FOCAD, FOXJ3, FOXO4, FRMD3, FRMD5, FSTL1, FSTL5, FTH1, FUNDC2, FXYD1, FZD8, G3BP1, GABARAPL1, GABRB1, GABRB2, GABRG3, GALNT17, GALNT2, GAN, GAS6, GASK1B, GATD1, GCNT4, GDAP2, GEMIN4, GEN1, GET3, GFER, GFM1, GHITM, GJA1, GJB1, GJB2, GKAP1, GLMN, GMFB, GNAQ, GNE, GNG10, GNG2, GNG7, GNL3, GNPDA2, GOLGB1, GPAA1, GPR107, GPR155, GPR162, GPR173, GPR180, GPR19, GPRASP1, GPRC5B, GPSM1, GPX3, GRAMD2B, GRIN2A, GRIN3A, GRINA, GRK5, GRK6, GRM1, GRM2, GSTM2, GTF2E1, GTF2E2, GTF2F2, GTF3C6, GXYLT2, H1-10, H2AC6, H2AZ1, H2BC12, H2BC18, H2BC21, H3-3B, H4C16, H4C3, HACD2, HAPSTR1, HARS1, HCFC1, HCN1, HDAC11, HDGF, HDGFL3, HDX, HECTD2, HECTD4, HELZ, HENMT1, HERC4, HGS, HIGD1A, HIGD2A, HINT1, HK1, HMGN1, HMGN2, HNRNPAB, HNRNPD, HNRNPH1, HOPX, HR, HRH1, HS6ST2, HS6ST3, HSBP1, HSD11B1L, HSD17B11, HSPA12A, HSPA4L, HSPA9, HTR2C, HTR7, IARS1, IDH1, IDH3A, IFFO2, IGF2R, IGIP, IGSF8, IL1RAPL1, IL6ST, ILRUN, IMPDH2, INAFM1, INF2, INKA2, INPP5J, INSYN2A, INTS6L, INTS8, IPMK, IPO7, IQCK, IQGAP3, IRF2BP2, IRS4, IST1, ITPKB, ITSN1, JAGN1, JAKMIP3, JAM3, JCAD, JPT1, JRKL, KANTR, KAT6B, KAT7, KATNB1, KATNBL1, KBTBD11, KBTBD12, KBTBD6, KCNA2, KCNA6, KCNAB1, KCNF1, KCNH8, KCNIP1, KCNIP4, KCNJ10, KCNJ2, KCNJ3, KCNK12, KCNMA1, KCNQ3, KCNQ5, KCNS2, KCTD7, KDELR2, KDM2A, KDM6A, KIAA1143, KIAA1958, KIFBP, KIRREL1, KLC2, KLF13, KLF9, KLHDC8B, KLHL21, KLHL26, KLHL9, KNTC1, KPNA2, KRABD4, KRT10, KRT222, KSR1, KSR2, KTN1, KYAT1, L1CAM, L3MBTL4, LAMA2, LAMC1, LANCL3, LARP4, LARP6, LAYN, LCLAT1, LCMT2, LCOR, LDB1, LDLRAD4, LETM1, LHFPL2, LIG4, LIMK2, LITAF, LLPH, LMBR1L, LMBRD2, LMNB2, LMO2, LPP, LRATD2, LRBA, LRFN4, LRFN5, LRIG2, LRIG3, LRP1B, LRRC10B, LRRC3B, LRRC58, LRRC8B, LRRN3, LSM12, LSM14A, LSM3, LTN1, LUC7L2, LY6H, LYNX1, LYRM7, LYSMD1, LZTFL1, MACIR, MAF, MAFF, MAFK, MAGEE1, MAIP1, MAML2, MAN1A2, MAOA, MAP2K1, MAP3K11, MAP3K12, MAP6D1, MAP9, MAPK4, MARCHF3, MARS2, MAT2A, MB21D2, MCC, MCFD2, MCRIP1, MCRIP2, MCTP1, MEAF6, MECP2, MED12, MEGF11, MEPCE, METTL17, METTL6, METTL9, MEX3C, MFF, MFSD2A, MGA, MGAT5, MICAL2, MICOS10, MIEF2, MIER1, MIGA1, MIMS1, MIOS, MITF, MIX23, MKLN1, MLF1, MLIP, MLLT11, MLLT3, MMADHC, MMP14, MMS19, MOB1B, MOB2, MOG, MORF4L1, MORN2, MOV10, MRAS, MRFAP1, MRFAP1L1, MRM3, MRPL1, MRPL11, MRPL13, MRPL20, MRPL46, MRPL47, MRPL54, MRPL55, MRPS11, MRPS16, MRPS18B, MRPS18C, MRPS6, MSANTD4, MSL2, MSRA, MT1E, MT1M, MT1X, MTARC1, MTOR, MTSS1, MTURN, MVB12B, MYBPC1, MYO15B, MYO5A, MYORG, MYRIP, MYT1L, MZT1, NACA, NAP1L1, NAP1L2, NAP1L3, NAP1L5, NBDY, NBEA, NBR1, NCAM1, NCAM2, NDEL1, NDNF, NDUFA12, NDUFA9, NDUFB1, NDUFB8, NDUFS2, NDUFS3, NDUFS4, NDUFS6, NDUFV1, NDUFV2, NECAB3, NEGR1, NELL2, NEMF, NETO1, NETO2, NEUROD1, NEUROD6, NF1, NF2, NFE2L2, NFIA, NHSL2, NHSL3, NICOL1, NIPA1, NIPA2, NIPSNAP1, NKAPL, NMB, NMT2, NNMT, NOCT, NOL4L, NOTCH1, NOTCH2, NPTN, NPTX1, NPTXR, NPY2R, NR2F1, NRAS, NRBP2, NREP, NRG3, NRGN, NRIP1, NRIP3, NRSN1, NRXN1, NSD1, NSG1, NSG2, NSL1, NT5DC2, NT5M, NTRK2, NUDT11, NUP62, NUP98, NYAP1, ODC1, OGA, OGT, OPALIN, ORMDL3, OSBP2, OST4, OTUD1, PACS1, PACS2, PACSIN3, PAK1, PAK2, PAM, PAQR3, PAQR4, PAQR8, PARD3, PARD6G, PARL, PARP15, PAXBP1, PBRM1, PCDH8, PCDH9, PCDHAC2, PCGF5, PCMTD2, PDCD6, PDE1C, PDE7B, PDGFC, PDHB, PDPK1, PEG10, PELO, PFDN5, PGAM5, PGAP1, PGBD5, PHB1, PHF6, PIANP, PIGA, PIP5K1C, PITPNA, PJA2, PKIG, PLAG1, PLCH2, PLEKHM3, PLIN5, PLXNA4, PLXNB1, PLXNB2, PMPCA, PNMA2, PNMA3, PNRC1, PNRC2, POLR2A, POLR2K, POLR3D, POMK, POP7, POU3F3, PPA2, PPIA, PPIB, PPM1D, PPM1E, PPM1K, PPP1CA, PPP1CB, PPP1CC, PPP1R11, PPP2R2B, PPTC7, PRCP, PRDX2, PRDX3, PREPL, PRICKLE2, PRKACB, PRKCB, PRKCE, PRKDC, PRNP, PRPS1, PRR5, PSD3, PSENEN, PSMB10, PSMB7, PSMC3, PSMD1, PSMD12, PSMD2, PSME3IP1, PSTPIP2, PTAR1, PTEN, PTER, PTMA, PTP4A2, PTPRJ, PTPRR, PTPRT, PTTG1IP, PUF60, PUM1, PURB, QDPR, QRICH1, R3HDM4, RAB11FIP1, RAB12, RAB26, RAB31, RAB8A, RABL6, RAC1, RACK1, RAD23A, RADX, RALGAPA2, RALGAPB, RALGDS, RAP2B, RAPH1, RASA3, RASGEF1A, RASGEF1B, RASGRP1, RBFOX3, RBM10, RBM12, RBM33, RBPJ, RCAN2, RCC2, RELL2, RETREG2, RFK, RGS7BP, RHOBTB3, RMI1, RMND5B, RNASEH2B, RND1, RNF139, RNF145, RNF150, RNF168, RNF169, RNF182, RNF220, RNF41, ROM1, RORB, RPE, RPL13A, RPL14, RPL15, RPL23A, RPL39, RPL41, RPL7, RPS19BP1, RPS3A, RPS6KA3, RRAGA, RSL1D1, RSRC1, RTCA, RTKN2, RTL1, RTL10, RTN4, RXFP1, RXRA, RXRB, RYBP, S100A16, S100B, S1PR5, SACM1L, SALL2, SAMD14, SAMD5, SAMTOR, SAP18, SAR1B, SARAF, SART1, SATB1, SCAF11, SCAND1, SCARA3, SCLT1, SCN9A, SCRIB, SDHAF3, SDHD, SEC13, SELENOP, SELENOT, SELENOW, SEMA4A, SEMA6B, SEMA7A, SEPTIN5, SERPINI1, SERTM1, SETD2, SETD3, SEZ6L2, SF1, SF3A3, SFT2D1, SFT2D2, SGCB, SGMS1, SGPP1, SGTB, SH2B1, SH2D1B, SH2D5, SH3RF3, SHANK2, SHISA7, SHTN1, SIN3A, SIRPA, SLC16A2, SLC16A9, SLC20A1, SLC22A5, SLC25A25, SLC25A6, SLC26A11, SLC30A1, SLC35A5, SLC35B1, SLC35E3, SLC35F1, SLC37A3, SLC38A3, SLC39A10, SLC45A3, SLC6A17, SLC71A1, SLC9A6, SLC9A9, SLC9B2, SLCO1C1, SLCO3A1, SLIT1, SLITRK2, SLITRK4, SLTM, SMARCC1, SMC5, SMDT1, SMG5, SMG8, SMIM10L2B, SMIM20, SNAPC3, SNCA, SNRK, SNX30, SON, SORCS2, SOWAHA, SOWAHC, SP1, SPATA13, SPATA2, SPG7, SPINT2, SPNS2, SPOCK1, SPOPL, SPPL2A, SPRED2, SPRY4, SPTBN2, SPTLC3, SPTSSB, SPTY2D1, SREBF2, SREK1IP1, SRGAP2B, SRP72, SRP9, SRRM2, SRSF2, SS18, SS18L1, SSBP2, SSH2, SSR2, ST6GALNAC6, ST8SIA3, STARD4, STAT3, STAT4, STIP1, STK36, STK39, STMN3, STUM, STXBP5, SUCLG1, SUCLG2, SUMO3, SUPT3H, SUZ12, SVIP, SYBU, SYNPO, SYNPR, SZT2, TACC1, TAFA1, TAFA2, TAGLN3, TALDO1, TAMALIN, TANC2, TAOK1, TATDN2, TAX1BP3, TBC1D32, TBL1XR1, TCEA2, TCEAL1, TCEAL3, TCEAL8, TCF25, TCF4, TCIM, TEAD1, TECPR1, TECPR2, TEF, TENM3, TET3, THAP2, THNSL1, THY1, THYN1, TIPE1, TLCD4, TLCD5, TM2D2, TMBIM6, TMCC2, TMED10, TMEM116, TMEM121B, TMEM126A, TMEM129, TMEM132D, TMEM141, TMEM144, TMEM145, TMEM151B, TMEM158, TMEM161B, TMEM167A, TMEM167B, TMEM170A, TMEM178B, TMEM183A, TMEM201, TMEM219, TMEM222, TMEM250, TMEM267, TMEM63A, TMEM65, TMEM70, TMOD3, TMT1A, TMUB1, TMX2, TNIK, TNRC18, TOB2, TOGARAM1, TOMM20, TOMM7, TPGS2, TPM3, TPRN, TRA2A, TRAK2, TRAPPC10, TRAPPC11, TRAPPC12, TRAPPC6B, TRIM17, TRIM28, TRIM66, TRIM69, TRIP10, TRMT61A, TRNP1, TRPC1, TRRAP, TSEN34, TSN, TSPAN3, TSPAN5, TSPYL1, TSPYL2, TSSC4, TTC1, TTC9, TTLL11, TUBB4B, UACA, UBB, UBE2E3, UBE2N, UBL5, UBLCP1, UBQLN2, UBR1, UBXN1, UCK2, UGT8, ULK3, UNC119B, UNC13B, UNC5C, UQCC2, UQCR10, UQCRH, UQCRQ, URM1, USP12, USP16, USP24, USP54, UTP14A, UTRN, VAMP2, VASN, VCP, VDAC1, VDAC2, VGLL4, VIPAS39, VMA21, VPS26B, VPS54, VPS72, VSNL1, VWA5B2, WARS1, WASHC2C, WDR45B, WDR6, WNK3, WRNIP1, WSB2, WSCD1, XPO6, XPOT, XPR1, XRCC6, XTBD1, YAE1, YJEFN3, YWHAZ, YY1AP1, ZBED5, ZBTB10, ZBTB18, ZBTB21, ZBTB33, ZBTB38, ZBTB39, ZBTB4, ZBTB43, ZBTB5, ZC3H18, ZCCHC12, ZCRB1, ZDHHC17, ZDHHC4, ZDHHC5, ZFAND2A, ZFAND3, ZFP36L1, ZFP91, ZFYVE28, ZFYVE9, ZHX1, ZHX2, ZHX3, ZKSCAN2, ZNF10, ZNF134, ZNF24, ZNF248, ZNF282, ZNF316, ZNF322, ZNF329, ZNF358, ZNF385B, ZNF398, ZNF415, ZNF420, ZNF426, ZNF43, ZNF44, ZNF440, ZNF441, ZNF460, ZNF461, ZNF487, ZNF512, ZNF518A, ZNF529, ZNF540, ZNF543, ZNF562, ZNF585A, ZNF596, ZNF609, ZNF614, ZNF652, ZNF654, ZNF655, ZNF662, ZNF664, ZNF674, ZNF675, ZNF678, ZNF684, ZNF688, ZNF692, ZNF697, ZNF700, ZNF708, ZNF71, ZNF721, ZNF724, ZNF766, ZNF770, ZNF780A, ZNF845, ZNF853, ZXDA, ZYX
